Gene lists read by software from the paper's tables and supplementary files (Rummagene). Names were converted to human gene symbols, whatever the organism studied; row order is not kept.

Genes (6): COG8, HOOK1, PDCD6IP, SCAMP1, SPTBN4, SYS1
Column: v1.xml-Table_1-Closest_Hs_homolog

Paper: PMC3079387
